Gene lists read by software from the paper's tables and supplementary files (Rummagene). Names were converted to human gene symbols, whatever the organism studied; row order is not kept.

Genes (14): CD14, CD19, CD33, CD34, CD4, CDH5, IL7R, KIT, MCAM, MRC1, NT5E, PECAM1, PTPRC, THY1
Column: cells-12-00030.nxml--CD
Caption: Combinations of surface markers/primary antibodies and conjugates used for flow cytometry are summarized in **Table 3**  Combinations of surface markers/primary antibodies (M) and conjugates (C) used for flow cytometry in the present studyMCD45CD14CD16CD206

Genes (5): CD19, CD33, NT5E, PTPRC, THY1
Column: cells-12-00030.nxml--Flow_Cytometry_Tube_1

Genes (6): CD34, CD4, IL7R, MCAM, PECAM1, PTPRC
Column: cells-12-00030.nxml--Flow_Cytometry_Tube_3

Genes (5): CD34, CDH5, KIT, PECAM1, PTPRC
Column: cells-12-00030.nxml--Unnamed_4

Paper: PMC9818477
